Paper: PMC5589507
Source: Rummagene, which extracts columns of genes from supplementary tables. Genes are given as human symbols even where the study used another organism, and not in the table's order.

Column: v1.xml-Table_1-Antigen
Genes (5): CYP17A1, GATA4, GATA6, HSD17B3, HSD3B1
